Paper: PMC10777659
Gene lists read by software from the paper's tables and supplementary files (Rummagene). Names were converted to human gene symbols, whatever the organism studied; row order is not kept.

Column: 12935_2023_Article_3207.nxml--Factor
Caption: Copper can also help tumors spread by activating cancer-cell-associated metastasis signals [5**1**]  Immunomodulation of cuproptosis and ferroptosis in liver cancerFDX1DLATSLC7A11APOC1GPX4
Genes (5): APOC1 DLAT FDX1 GPX4 SLC7A11
